Paper: PMC5896562 (part 50 of 67)
Gene lists read by software from the paper's tables and supplementary files (Rummagene). Names were converted to human gene symbols, whatever the organism studied; row order is not kept.

Column: NIHMS882515-supplement-Supp_Table_4.xlsx-GSEA_Genesets_Analyzed-SLC25A32
Caption: to annotate differentially enriched biological pathways (Fig. 2b, c, Extended Data Fig. 4, and **Supplementary Table 4a–f**)
Genes (499): AARS1, ABCA2, ABCA3, ABCC5, ABHD17A, ABHD2, ABL1, ACADVL, ACAT1, ACKR3, ACOT9, ACOX1, ACSL4, ACTL6A, ACTR6, ADAM19, ADAP1, ADNP2, AFAP1L2, AKAP13, AKNA, AKR7A3, AKT3, AKTIP, ALDH2, ALDOC, ALKBH2, AMDHD2, AMIGO3, ANGPTL4, ANLN, ANXA2, ANXA7, AP1S3, AP2M1, AP2S1, AP3M1, API5, ARFGEF1, ARHGDIB, ARHGEF12, ARID2, ASAH1, ASIC1, ASRGL1, ATF1, ATF4, ATF6, ATIC, ATP6V1A, ATP7A, ATP8B1, ATP9A, ATXN1, B3GAT3, B4GALT2, BACE1, BACH1, BAIAP3, BAMBI, BCAP31, BCAS1, BCL2, BCL6, BDH2, BET1L, BEX1, BOD1L1, BPHL, BPTF, BRD8, BRI3BP, BTG1, BTG2, C1QBP, C1orf56, C22orf39, C9orf40, CALM2, CARHSP1, CASC3, CCND1, CCND3, CCNE2, CCNG1, CD47, CD68, CDC42, CDC50A, CDCA8, CDIP1, CDK13, CDK2, CDKN1B, CDKN2C, CDKN2D, CDS1, CELF2, CENPF, CETN3, CFL2, CFLAR, CHAF1B, CHCHD1, CHCHD5, CHD7, CHMP1B, CHN2, CIBAR1, CIC, CITED1, CLIP1, CLMN, COCH, COG1, COG2, COIL, COL11A2, COL5A2, COL9A3, COMMD10, COPZ2, CORO2B, COX7B, CPOX, CREM, CRIP1, CRKL, CTIF, CUL5, CX3CL1, CXXC5, CYB5B, CYCS, CYFIP1, DCAF7, DCC, DDB1, DDB2, DDR2, DDX1, DDX3X, DERL1, DESI1, DGAT2, DHPS, DIRAS1, DLC1, DNAJB4, DNAJC10, DNAJC4, DNM2, DPEP1, DR1, DRG2, DUSP5, DYNC2I2, EDEM1, EGFL8, EGLN3, ELAVL4, EML3, EML5, EPB41, EPHX1, ERCC1, ERN1, ETFA, ETV1, EVC, EXT2, FAF1, FAHD1, FAM135A, FANCF, FGD4, FGF2, FLAD1, FNDC3A, FOXK2, FRZB, FXYD3, FYN, FZD5, FZD7, GADD45A, GALM, GCLC, GCLM, GGH, GLMN, GLO1, GNL2, GOLIM4, GPM6A, GPX7, GRK6, GSK3B, GSTM1, GTF2IRD1, GTPBP8, H2AC15, H2BC11, H4C11, HDDC2, HELLS, HELZ, HES1, HIF1A, HMGB1, HMMR, HNRNPD, HSD17B4, HSP90AA1, HSP90B1, HSPA4, HSPB1, HTT, ICMT, ID2, ID4, IFIT3, IL27RA, INPP4B, INTS5, ISCU, ITGA4, ITPK1, ITPKB, ITSN1, JADE2, KAZN, KCNN2, KHDRBS1, KHDRBS3, KIF13A, KIF1C, KIF20A, KIF23, KIF2A, KLF3, KRT10, KTN1, LAMC1, LAPTM4A, LEF1, LGALS8, LIMK2, LMNB2, LRFN3, LRP8, LRRC8C, LY6E, MACROH2A1, MAGEA3, MAN1B1, MAP1B, MAP1S, MAP4K2, MAP7D1, MAPK1, MAPKAP1, MAPKAPK2, MARK3, MATN1, MDH2, ME3, MECP2, MFAP3L, MGAT2, MGAT5, MIA3, MIF4GD, MINK1, MKI67, MLH1, MMP2, MOK, MRPL34, MRTFB, MT1G, MT2A, MTA1, MTCH2, MTMR4, MTSS1, MTTP, MTUS1, MYL12B, MYLIP, N4BP1, N4BP2, NASP, NBAS, NDEL1, NDRG1, NDUFA8, NEU1, NFATC4, NFE2L3, NFKBIB, NFX1, NIBAN1, NKX2-3, NLGN1, NMT2, NOLC1, NRBP2, NUAK1, NUP58, OGT, OMG, ORC6, OXCT1, PAIP2B, PARK7, PCYT1B, PDE6D, PDIA3, PDLIM7, PFDN1, PFKP, PGAM1, PGM3, PHGDH, PHYH, PIK3R3, PIP5K1A, PKN1, PLEKHH1, PLIN2, PMAIP1, PMM2, PNMA8A, POLA1, POLD2, POLE, POLQ, PPA1, PPIL6, PPM1B, PPM1E, PPM1F, PPP1R12B, PPP2R3A, PPP2R5C, PPP3CC, PRELID3B, PRKACB, PRKAG2, PROS1, PRPS1, PRUNE2, PSMB1, PSMC3, PSMC3IP, PTDSS2, PTK2, PTN, PTPRE, PUS3, RAB26, RAD23B, RALY, RAP1GAP, RASGRP1, RASSF2, RBBP8, RBM4, RBM6, RBPMS, REEP3, REV3L, RGS2, RICTOR, RIPOR2, RMDN1, RNF4, RNPS1, RPL30, RPL34, RPL6, RPS10, RPS6KA4, RREB1, RRP9, S100A11, S100A6, SAE1, SAP30, SCAMP2, SCAMP5, SDC3, SDHC, SEC23IP, SEC63, SEH1L, SELENOS, SELENOW, SERINC3, SERPINA5, SERPINE2, SGPL1, SH3TC1, SIPA1L3, SKIC3, SLC11A2, SLC29A3, SLC35B1, SLC39A7, SLC46A3, SLC4A1AP, SLC4A2, SLC5A6, SLC7A11, SLF1, SLU7, SMAD7, SMARCA4, SMARCA5, SMC2, SMC4, SMIM8, SMPDL3B, SNAP47, SNRPB, SOAT1, SP3, SPARC, SPC25, SRC, SRPX, SRSF7, SSR3, ST7, STAMBP, STUB1, SUV39H2, SVIL, SYVN1, TAOK2, TBC1D9, TCF7, TCF7L2, TDG, TEAD4, TERF2IP, TFRC, TGFBR3, THOC3, TIAL1, TIMM8B, TIMP1, TM2D1, TMEM126A, TMEM268, TNC, TNFSF9, TNRC18, TNS1, TOB1, TOPORS, TOR1B, TPM2, TPM4, TRAF6, TRAIP, TRPC1, TSC1, TSPAN14, TTC38, TTK, TTLL4, TYMS, UBA1, UBAP2, UBE2H, UBE3B, UBXN2A, UIMC1, UNC45A, USP1, USP19, VAMP3, VCAN, VEGFB, VHL, WDR12, XPO6, YWHAG, ZMAT3, ZNF184, ZNF200, ZNF274, ZNF350, ZNF593, ZNRF2, ZWINT, ZYX

Column: NIHMS882515-supplement-Supp_Table_4.xlsx-GSEA_Genesets_Analyzed-COX7B
Caption: to annotate differentially enriched biological pathways (Fig. 2b, c, Extended Data Fig. 4, and **Supplementary Table 4a–f**)
Genes (491): AAK1, ABCA2, ABHD12, ABLIM3, ACLY, ADAM10, ADD3, ADPRM, ADRM1, AFF2, AGER, AGFG1, AHI1, AKAP10, AKAP8, AKT1S1, ALDH9A1, ALDOC, ALKBH3, AMD1, ANKRD17, ANKRD26, ANKRD46, ANXA11, AP1G1, AP1S2, ARHGAP23, ARHGAP27, ARHGAP5, ARHGDIB, ARL4A, ATF5, ATF6, ATP23, ATP6V1B2, ATPAF2, BAIAP2L1, BARD1, BCL6, BCL7A, BCLAF1, BIN3, BNIP3L, C1QBP, C9orf78, CALM1, CALM3, CAMSAP2, CARD8, CAT, CCDC50, CCNE1, CCNH, CCT4, CCT6A, CDC7, CDK9, CDKL1, CDKN1C, CDT1, CEBPB, CELF1, CENPC, CENPE, CEP170B, CEP57, CFL2, CFLAR, CHEK1, CHST6, CKMT1A, CNBP, CNN2, COL5A2, COL6A1, COX6A1, CPOX, CREBZF, CRK, CRYBB2, CTCF, CTDSP1, CTSL, CX3CL1, CXXC1, CXXC5, DACT1, DCBLD2, DDB2, DDIT4, DENND5B, DERL1, DGKD, DHRS2, DHRS7, DHX58, DIPK2A, DLGAP4, DNAJC17, DNMT1, DNPH1, DNTTIP1, DPYSL3, DROSHA, DTNB, DTYMK, DUSP12, DUSP23, DUSP5, DYNC2LI1, EDF1, EFR3A, EFTUD2, EGFLAM, EHD1, EHMT2, EIF3C, EIF3H, EIF4EBP2, EMP2, ENAH, ENPP4, ENTPD6, EPB41, ERCC1, ERCC2, ERCC5, ERCC6, ESRP1, ETFB, EXOC7, FAM3C, FASTKD2, FBLN1, FGD4, FGF11, FGFR1, FGFR4, FKBP4, FNBP1, FUS, FYB1, FYN, FZD4, FZD8, GADD45B, GALNT10, GBP2, GDE1, GDF10, GFPT2, GID4, GIGYF2, GJA1, GLMN, GNAI1, GNAS, GP5, GRIK2, GSPT1, GUK1, GYG2, H2AZ1, H3C2, H4C3, HDAC2, HDAC5, HDAC8, HES1, HIP1, HMGCR, HPS1, HSPA1A, HSPA6, HSPBAP1, IFI30, IGF1R, IKBKG, IL13RA1, IMPACT, INAVA, INSR, IPO7, IQCB1, IQGAP1, IRAK1, IRAK2, IRF2BPL, IRF4, ISCA1, ISYNA1, ITGB8, IVNS1ABP, JAG1, KAT2B, KATNBL1, KDM5B, KDM7A, KHDRBS1, KIF11, KLF3, KLF9, KLHL15, KNTC1, KRIT1, L3MBTL1, LIG1, LIMK1, LIMS2, LIN7A, LIPT1, LLGL1, LMTK2, LOXL3, LPCAT1, LPIN1, LSS, MACROD1, MAGED2, MAPK14, MAPK1IP1L, MAPK3, MAT2B, MATR3, MDM2, MED12L, MED13, MED30, MEF2A, MEF2D, MERTK, MET, MGST3, MIA3, MIX23, MMP11, MORC2, MRPS24, MRPS35, MSH6, MTHFD2, MTRR, MYC, MYL12A, NAB1, NCOA1, NCR3LG1, NCS1, NDOR1, NDUFA12, NDUFA13, NDUFV2, NECTIN1, NEDD4L, NFAT5, NFATC2IP, NFE2L1, NFIL3, NFKBIE, NFKBIZ, NFX1, NHERF1, NKX2-2, NOL11, NOLC1, NPR2, NR2C2, NTAN1, NUP107, NUSAP1, OAZ1, OGA, OGFOD1, ONECUT2, OSMR, OSTM1, P4HB, PARP6, PAXBP1, PCMT1, PCYT1B, PDE9A, PDIA3, PEG10, PFDN2, PGM2, PHACTR2, PHF3, PHIP, PIGK, PIGT, PIM1, PIP4K2C, PIP5K1C, PITPNC1, PLA2G6, PLAAT4, PLAC1, PLAUR, PLCD1, PLEKHG2, PLOD2, PLPBP, PLPP3, PLXND1, PMM1, POLE3, PPARA, PPM1M, PPP1R12A, PPP2CA, PPP2R3C, PPP2R5D, PRMT1, PRMT2, PRPSAP2, PSMA3, PSMB1, PSMB2, PSMD12, PSPH, PTER, PTGR1, PTPRE, PTRH2, PWP1, PXN, QSOX2, RAB15, RAB3GAP1, RABAC1, RACGAP1, RAD51AP1, RAE1, RAI14, RAN, RAP1GAP, RASSF1, RB1, RBM14, RCN1, RECQL, REEP5, RGS16, RHOA, RIDA, RIMKLA, RIPOR2, RIPPLY3, RMND5B, RNF19B, RNF41, RNMT, ROPN1L, RPL35A, RPS11, RRAS2, RTCA, S100A10, S100A16, SASH1, SATB1, SAXO6, SDC4, SDR39U1, SEMA5A, SEPHS2, SERPINB8, SERPINI1, SERTAD3, SESN1, SETD7, SETMAR, SF3A1, SHROOM3, SIAH2, SIK1, SIRPA, SIRT4, SKI, SLC1A4, SLC1A5, SLC23A2, SLC25A22, SLC25A24, SLC25A27, SLC27A2, SLC2A4, SLC30A1, SLC35B2, SLC37A4, SLC5A3, SLC7A5, SLCO4A1, SLF2, SLU7, SMAD7, SMARCA2, SMARCC1, SMIM3, SNX7, SOCS3, SOX12, SOX13, SPC25, SPON1, SPOPL, SRC, SRGN, SRM, SRRM1, SRRM2, STX16, STX2, STX7, SYNCRIP, TAF1D, TBCD, TCF3, TEAD4, TFAP4, TFDP2, TGFBR1, TGIF1, TGIF2, TIGD6, TIMP3, TIPARP, TJP2, TLK2, TMBIM4, TMEM106C, TMEM33, TMEM50B, TMEM97, TMX1, TNFRSF19, TNFSF13B, TNK2, TNS1, TOP1MT, TOPBP1, TOPORS, TOX, TP53, TP53INP1, TPD52, TPM1, TRABD, TRADD, TRAF5, TRAPPC3, TRIB1, TRIB3, TRIM24, TRIM38, TRMT61B, TRMT9B, TRPC1, TTK, TTLL1, TUBA4A, TUBB, TUBB6, TUFT1, TXNRD2, UBB, UBE2L3, UBE2L6, UNG, UNK, URB2, UROS, USF3, USP31, VCP, VCPKMT, VDR, VWF, WEE1, WHR1, WWC3, XBP1, YWHAE, YWHAH, ZFP36L1, ZNF133, ZNF451, ZNHIT3, ZRANB1, ZWINT

Column: NIHMS882515-supplement-Supp_Table_4.xlsx-GSEA_Genesets_Analyzed-NDUFA1
Caption: to annotate differentially enriched biological pathways (Fig. 2b, c, Extended Data Fig. 4, and **Supplementary Table 4a–f**)
Genes (478): AASDHPPT, ABL1, ACAN, ACER2, ACOT7, ACP5, ACSL1, AGMAT, AGRN, AIMP2, AKAP1, ALDH7A1, ALX1, ANGPT1, AP3M1, AP3S1, APC, APH1B, APLP2, ARHGAP23, ARHGDIB, ARHGEF12, ARHGEF40, ARID5B, ARMC6, ARNT, ARPC3, ATF6, ATIC, ATP6V1B1, ATRAID, B3GALNT1, B3GAT3, B4GALT7, BAIAP2, BBIP1, BBS4, BCHE, BCL2, BCL2L11, BEX4, BNIP3L, BPTF, BRSK2, BTAF1, BTG1, BUB1, C19orf12, C2orf68, CAD, CALM3, CAP1, CAPZB, CARD8, CASKIN2, CAV2, CCDC102A, CCDC86, CCNG2, CCNL1, CCNY, CCT6A, CD164, CD72, CDC6, CDH2, CDIP1, CDK11A, CDK3, CDK5R1, CDK9, CENPF, CERS1, CHRDL1, CIAO2B, CILK1, CKAP5, CLCN4, CMBL, COL2A1, COQ10B, CORO1C, COXFA4L2, CREBBP, CSRP1, CSTB, CTDSPL2, CTSD, CTSO, CXCR4, CXXC1, DACH2, DCC, DCUN1D4, DDAH2, DDIT4, DDX21, DGAT2, DGKZ, DHFR, DHX58, DLAT, DMD, DNAAF9, DNAJA1, DNAJB2, DNAJB5, DNAJB9, DNAJC2, DYNLT1, DYRK2, ECD, EDA, EFEMP2, EFNA1, EFNB3, EGLN2, EGR2, EHD1, EIF3D, EIF3E, ELK3, ENDOD1, ENPP2, ENPP3, EPB41L4A, EPHA3, EPS15, ERBB2, ERCC1, ERCC2, ERCC3, ERCC8, ESPL1, EVI2A, FAAP24, FAM120A, FAM171B, FAM181B, FAM53B, FBL, FBXL17, FGF12, FGFR3, FHL2, FLNA, FOCAD, FOXP2, GALNT2, GALNT7, GAPVD1, GCLC, GCNT2, GLCCI1, GMNN, GNB2, GNL3L, GOLGA3, GOT2, GSDMD, GSN, GSTK1, GSTM4, GTF2H1, GTSE1, GXYLT2, H2BC13, H4C8, HAX1, HBS1L, HCLS1, HDAC4, HDAC5, HDAC6, HDHD2, HDLBP, HEY1, HINT1, HIP1R, HLA-DRA, HLA-E, HMBS, HMGA1, HMGB2, HOXD13, HS6ST2, HSPA9, HTT, IBTK, IDH1, IDS, IER5, IFITM1, IGF2R, IL10RB, IL7R, ILF3, IMMT, ING3, INSIG2, IPO11, ISYNA1, ITGA5, ITPKB, ITPR1, JUN, KCNJ10, KCNN4, KCNS3, KHDRBS1, KIF18B, KLHL13, KRT18, LAMA2, LAPTM5, LARP4B, LARP6, LDAF1, LDLRAD3, LMAN2L, LRCH4, LRP6, LYST, MAD2L1, MAPK11, MAPKAPK3, MARK2, MAVS, MCUR1, MDM4, MEIS2, MEPCE, MMP11, MMS22L, MOB1B, MR1, MRPL33, MRPL35, MRPS12, MTFR1, MTRF1, MYDGF, MYO5A, MYO9B, NADSYN1, NAP1L1, NAPG, NCBP2, NCEH1, NCOA1, NCOR2, NECTIN3, NEDD9, NET1, NEURL4, NFIL3, NNT, NR2C1, NR4A3, NRAS, NUCLEOLIN, OAS1, ORC2, OSGIN1, OTUD7B, P3H1, PAQR4, PARD6B, PCDH17, PCYT1B, PDAP1, PEG10, PER1, PEX1, PFDN4, PFKFB3, PFKL, PFKM, PGAP1, PGF, PHF20, PHIP, PHLDA1, PHYH, PIGS, PIK3R1, PIN4, PIP4K2C, PITPNM2, PKD1, PKN1, PLA2G3, PLCB1, PLEKHA5, PLEKHB1, PLGRKT, PLOD2, PLOD3, PLP2, PLPP1, PLPP5, PMAIP1, POLA2, POLE2, PON2, PPM1M, PPP1R14A, PPP1R3B, PPP1R3C, PPP2CB, PPP2R1B, PPP2R2A, PPP2R5E, PRDX1, PRELID3B, PRKAR1B, PRKCSH, PROS1, PSD3, PSMA3, PSMB3, PSMG1, PTK2, PTP4A2, PTPN1, PTPRZ1, PTS, PURB, PWP2, PYM1, QPRT, QSOX1, RAB10, RAB2A, RABEP2, RACGAP1, RAD18, RAD21, RAI14, RB1, RBBP4, RBM27, REEP3, RGS14, RMND5A, RNF141, RNF41, RNMT, RPL12, RPL37, RPS12, RPS27A, RPS3A, RPS6KA4, RPS6KA5, RPS6KB1, RRAS, S100A4, S100A6, SACS, SAMD4A, SCD, SCMH1, SDHD, SEC14L2, SEC24A, SEH1L, SELENOW, SEMA3A, SF1, SGK1, SH3BGRL, SH3BP4, SHCBP1, SIN3A, SIRT5, SLC12A7, SLC12A9, SLC25A1, SLC2A10, SLC2A11, SLC35B1, SLC35B4, SLC35E3, SLC36A1, SLC6A6, SMARCA4, SMARCC1, SMARCC2, SMO, SNX10, SNX29, SOCS6, SOD1, SORL1, SPART, SPECC1L, SPON1, SPRYD7, SPTSSA, SRC, SRD5A1, SRSF7, SSB, SSBP1, ST6GAL1, STAT1, STC2, STK39, STMN1, SULF2, SUN1, SVIL, TAF5, TAGLN, TANC2, TBC1D3F, TCEAL8, TDP2, TFAP2A, TFB1M, TGFA, THRAP3, TIMM23, TIMP1, TLE1, TLE3, TLK2, TMED10, TMED3, TMED8, TMEM184C, TNPO2, TOB1, TOPBP1, TPM4, TPP1, TRAF1, TRAF3IP2, TRAF7, TRIP6, TSC1, TSPAN12, TSPAN31, TSPAN6, TSPO, TSPYL2, TTPAL, TUBA4A, TUBA8, TWF1, TYMS, UBB, UBE2F, UBE2L6, UBE2N, UBE2V2, UBE2Z, UFD1, UHRF2, VEZT, VPS13C, YBX1, ZC3HAV1, ZCCHC7, ZDHHC11, ZDHHC2, ZFP36, ZNF14, ZNF274, ZNF362, ZNF365, ZNF473, ZNF518A, ZNF593, ZNF652, ZNF787, ZSWIM6

Column: NIHMS882515-supplement-Supp_Table_4.xlsx-GSEA_Genesets_Analyzed-COX7A2L
Caption: to annotate differentially enriched biological pathways (Fig. 2b, c, Extended Data Fig. 4, and **Supplementary Table 4a–f**)
Genes (483): ABHD6, ABI2, ABL1, ABL2, ACOT8, ACTN4, ADAMTS13, ADORA2A, AFDN, AGAP1, AGPAT1, AKR1B1, AKR7A2, ALKBH7, AMN1, ANKRD26, ANXA1, AP4B1, APOC1, ARCN1, ARF6, ARFGEF1, ARPC2, ARPC4, ASAH1, ASNS, ATF4, ATF5, ATF7, ATIC, ATL3, ATP5F1A, ATP5IF1, ATP7B, ATP8B1, ATR, AVL9, B3GNT5, BABAM2, BBC3, BCL11A, BDH2, BICD1, BMPR1B, BRAT1, BRCA1, BTBD9, CA2, CACTIN, CAP1, CAP2, CAPN1, CAPZA2, CARD8, CASK, CASP2, CAST, CAT, CBS, CCDC6, CCDC88A, CCM2, CCNB1, CCNE1, CCS, CD151, CD207, CD22, CDC25C, CDC42, CDC42EP3, CDC42EP5, CDH7, CDK10, CDK11B, CDK5R1, CDK7, CDKN1C, CEBPG, CENPH, CENPQ, CEP43, CEPT1, CHAF1A, CHRM1, CHRM3, CHST7, CHTOP, CIB2, CIT, CLPTM1L, CMPK1, COL2A1, COPZ1, CORO1C, COTL1, COX11, CRIP2, CSK, CSNK1A1, CSNK1D, CTDSPL2, CTTN, CYB561, DAZAP1, DDIT4, DDR2, DDX18, DEDD, DERL1, DHCR7, DNM1, DNM2, DPYSL3, DST, DUSP7, DYRK1B, DYRK2, EBNA1BP2, ECI1, EDA, EDNRB, EFNA3, EIF2B1, EIF3A, EIF3C, EIF5A, ELAVL1, ELOC, EML2, EPB41L2, EPS8, ERCC1, ERCC6, ERRFI1, ESPN, EXO1, FASTK, FBXO46, FGF13, FGFR4, FIRRM, FNTA, FUCA1, FZD2, FZD7, G6PC3, GABARAP, GADD45G, GAK, GAR1, GFM1, GFOD1, GFPT1, GJA1, GNB4, GOT2, GPAT4, GPD1, GPNMB, GSTA4, GSTK1, GSTM2, GTPBP3, H1-0, H2AZ2, H4C2, HACD2, HACD3, HACE1, HAT1, HAX1, HDAC1, HDAC4, HERPUD1, HIP1, HMGN1, HNRNPF, HNRNPUL1, HOXA13, HSPA2, HSPA6, HTT, ICAM1, ID1, ID2, IDH1, IFFO2, IFIT2, IGHMBP2, IL12RB2, IL13RA1, IMMP2L, INPP1, INTS6, IRX5, ISYNA1, ITGAE, ITGB1, ITPKA, ITPR3, JADE2, KAT6A, KCNK1, KCTD13, KCTD17, KICS2, KIF15, KIF18A, KIF1B, KLHL7, KRTCAP2, LAGE3, LAMA3, LBR, LCA5L, LDB1, LDHB, LEPROT, LGSN, LINGO1, LIPT1, LMAN1, LPGAT1, LPIN1, LRP1, LRP5, LSG1, LSM2, LTA4H, LY6E, LYSMD2, MALT1, MAML3, MAP1A, MAP2K1, MAP4K3, MAPK8IP3, MAPKAPK3, MAPT, MARK4, MBD4, MED12, MED24, MEF2C, MEGF10, MET, MFN2, MIA3, MICU2, MINDY3, MKKS, MLF1, MLH1, MRPL2, MRPL47, MRTFA, MSANTD4, MTF2, MYD88, MYO5B, MYOM1, N4BP2L2, NAGK, NAP1L1, NBPF10, NCK2, NCOA2, NDUFAF3, NECAP2, NEIL1, NEK7, NHERF1, NKTR, NLGN1, NMB, NME1, NOCT, NOP56, NPLOC4, NQO2, NRL, NTAQ1, NUCB1, NUCLEOLIN, NUP98, NXF1, OLAH, ORC6, P4HB, PAOX, PAX6, PBK, PBX3, PBXIP1, PCLAF, PCM1, PDE7A, PDLIM3, PDLIM4, PDXK, PFDN5, PFKFB3, PGRMC1, PGS1, PHC3, PHGDH, PHLPP1, PIAS1, PIAS4, PICALM, PIK3R1, PJA1, PKN2, PLEKHH1, PLOD2, PLXNC1, PNPLA8, POLA1, POLR1G, POLR2F, POLR3B, POLR3F, PON2, PPM1M, PPP1R15A, PPP1R7, PPP1R9A, PPP1R9B, PRCP, PRDX1, PRIM1, PRIM2, PRKAR1A, PRKRA, PRORP, PRR16, PRR5, PSAT1, PSMB1, PSMB4, PSMD6, PSME4, PTCH1, PTPRA, PYGB, QSER1, RAB6A, RACGAP1, RAD17, RAP2C, RARRES2, RASSF7, RBBP8, RBP1, RCBTB2, RELB, RETSAT, RHOA, RHOB, RIMS2, RIN2, RMI1, RNF4, RNGTT, RPA1, RPL37A, RPL6, RPL9, RPN2, RPS11, RPS13, RPS2, RPS25, RPS5, RSF1, RXRA, SAP30BP, SART1, SATB2, SCAP, SCARF2, SCN4B, SEC22A, SELENBP1, SEMA3B, SESN3, SET, SF3A3, SFT2D2, SGSM3, SH2B2, SIL1, SIRPA, SIRT5, SKP2, SLC1A5, SLC25A29, SLC25A44, SLC29A2, SLC38A10, SLC39A8, SLC43A1, SLC6A9, SLC9A6, SLCO4A1, SLIT2, SMARCA2, SMARCD1, SMC3, SMPDL3B, SOCS2, SOS1, SOX10, SPHK1, SRA1, SRC, SREK1, SRSF1, SRSF3, ST13, ST6GALNAC3, STC2, STIL, STMN1, STRBP, SUCLA2, SULF2, SUPT20H, SWAP70, SYNCRIP, TACC2, TADA3, TAF4, TAP2, TBC1D15, TBC1D8, TCF4, TEAD4, TENT4B, TGIF1, TIMM44, TIMP3, TKT, TLR2, TMED10, TMEM9B, TMPO, TMX1, TNPO2, TP53, TP53INP2, TPT1, TRAF7, TRIM22, TRIP13, TRRAP, TSKU, TSPAN31, TSPO, TSR3, TXNDC5, UBA2, UBA3, UBE2V2, UGCG, UPP1, UQCRH, VDR, WFDC2, WHR1, XRCC1, XYLT2, YES1, YIPF6, YRDC, YWHAE, ZCCHC3, ZFP62, ZMIZ1, ZNF24, ZNF385B, ZNF800

Column: NIHMS882515-supplement-Supp_Table_4.xlsx-GSEA_Genesets_Analyzed-UQCRQ
Caption: to annotate differentially enriched biological pathways (Fig. 2b, c, Extended Data Fig. 4, and **Supplementary Table 4a–f**)
Genes (474): AACS, AAMP, ABCA2, ABCB8, ABCE1, ABLIM3, ABRAXAS2, ACADM, ACLY, ACYP2, ADA, ADD3, ADNP, AGPAT2, AIFM2, AK3, ALAS1, AMDHD2, AMOT, AMPD2, ANGPT1, ANKRD46, ANXA6, AP1G1, AP5S1, APMAP, APOOL, APRT, ARF4, ARF6, ARHGEF40, ARID4A, ARID5A, ARID5B, ARVCF, ASNSD1, ATF7, ATP1A1, ATP8B1, AURKA, AUTS2, B3GNT7, B4GALNT1, BANF1, BAX, BBIP1, BBS5, BCKDHA, BIRC3, BMPR1A, BRCA1, BSG, BTBD9, BTN3A3, BTRC, C1GALT1C1, CADM1, CAP2, CARM1, CASP3, CBY1, CCNG1, CD46, CD68, CD81, CD9, CDC6, CDCA2, CDH1, CDK18, CDK19, CDK20, CDKN3, CDT1, CEBPG, CEMIP2, CEP170, CEP19, CEP78, CETN3, CHD2, CHD9, CHI3L2, CHORDC1, CIRBP, CLDN14, CLGN, CNN2, COCH, COL4A6, COL9A3, COMT, COPS5, CRACDL, CREB1, CREB3L2, CRIPT, CROT, CSNK1G2, CTNNA1, CTSA, CX3CL1, CYBRD1, DAP, DBF4, DDR2, DDX56, DECR2, DEPDC5, DERL3, DGKD, DMD, DMRTA1, DNAJC9, DNASE1L1, DNMT1, DOK4, DTL, EFR3B, EFS, EGLN1, EHD3, EID2, EIF3B, EIF3D, EIF3F, ELK3, EML4, ENDOV, ENSA, EPRS1, EPS8L2, ERCC2, ERCC3, EZR, F3, FADS1, FADS3, FAM117A, FAM149B1, FAM163A, FAM86B1, FASN, FBXL18, FERRY3, FGD4, FGF2, FH, FLNB, FNIP2, FXYD3, FZD2, FZD7, FZR1, GALNT1, GATAD1, GBP1, GCLC, GCLM, GDF10, GHITM, GINS2, GJB2, GMPR, GNAS, GPSM3, GRK2, GRK5, GSR, GTF2H1, GTPBP2, H1-2, H2BC5, H4C5, HAPLN3, HARS2, HBP1, HDAC8, HERC2, HES1, HIRIP3, HIVEP2, HMGA1, HMGCS1, HNRNPL, HNRNPLL, HOMER1, HOXB13, HOXD13, HSP90AA1, HSP90B1, HSPA9, HSPB1, HYAL1, ICA1, IGFLR1, IGSF8, IL1RAP, INSIG1, IRS2, ISG20, ITGB3, ITPR2, JUNB, KATNA1, KDSR, KGD4, KHDRBS3, KLF6, KLHL21, KPNA1, KRR1, KRT18, LACTB2, LAMC3, LAMP1, LAP3, LAT, LDB1, LEPROT, LIMA1, LMBR1L, LMCD1, LPCAT1, LRRC59, LRRN1, LSM2, LSR, LTB4R2, MAGED2, MALT1, MAP2K2, MAPK1IP1L, MAPK7, MAPK8IP1, MARCKS, MBP, MDFI, MDM4, MEF2C, MEIS2, METTL9, MFN2, MGST2, MIPEP, MKI67, MOB1B, MON1B, MRPL51, MRS2, MSH6, MTCL2, MTHFD1, MTTP, MYBL1, MYCBP2, MYLK, MYO5A, NAB1, NAV2, NDN, NEDD1, NHEJ1, NHSL3, NLK, NOP56, NPR2, NQO2, NRBP1, NRF1, NSDHL, NSMCE1, NSRP1, NTN1, NUCB1, OAS3, ORC1, OSBPL3, OTUD7B, P3H1, PABPN1, PAFAH1B2, PAK1, PBK, PDE3B, PFDN4, PFKP, PGK1, PGM3, PHC1, PHF20, PIGF, PIGO, PIK3R3, PIM1, PIP4P1, PLAAT1, PLCD1, PLD1, PLK4, PLOD1, PLP2, PLXNA3, PMAIP1, POLH, POLRMT, POP7, PPM1A, PPP2R1A, PPP5C, PRC1, PRDX3, PRKAG2, PRKD1, PRNP, PROCR, PRPF6, PRRX1, PRUNE2, PSMB5, PSMG1, PTCH1, PTK2, PXDN, PYCARD, PYGL, QSOX1, RAB33A, RABL3, RAD23B, RB1, RBM22, RBM33, RCN2, RDH10, RHOA, RHOB, RHOQ, RNF185, RNF207, RPL38, RPN1, RPS14, RPS15, RPS21, RRBP1, RSL24D1, RUVBL1, RXRB, S100B, SAMD9, SAP30BP, SCNN1D, SCRN2, SDF2, SDHA, SEC13, SEC24D, SELENON, SEMA3C, SEMA6A, SEPHS1, SERPINF1, SGCE, SGK3, SLBP, SLC12A7, SLC1A3, SLC25A44, SLC25A5, SLC26A2, SLC2A6, SLC30A4, SLC30A7, SLC37A3, SLC39A8, SLC48A1, SLC6A8, SLC7A1, SLC7A11, SMAD3, SMAD4, SMAD7, SMARCA1, SMC1A, SMC3, SMC4, SMTN, SNRPD2, SOS2, SOX4, SPON2, SPPL2A, SPRING1, SREK1IP1, SRF, SRGN, SRSF4, SSBP2, SSR1, ST18, STAG2, STAT3, STAT5B, STIL, STK38L, STMN1, STRN3, TADA2A, TBCA, TBCEL, TCIRG1, TENT5A, TFAP4, TFRC, TGDS, TMEM160, TMEM205, TMEM9B, TMPO, TMSB15A, TNFAIP6, TOR1A, TOX, TPI1, TPK1, TPM3, TPP2, TRAF3, TRAF4, TRAF6, TRAIP, TRIM26, TRIM6, TROAP, TRPC1, TRPM3, TRPV4, TSKU, TSPAN13, TUBB4B, TULP4, TXNDC16, TXNRD2, UBE2L6, UBE2M, UBE2T, UBE3A, UBL5, UCKL1, UHRF1, UQCRB, VAX2, VEGFA, VGLL3, VIM, VLDLR, VPS41, WDHD1, WDR1, WDR77, WEE1, WRN, WWTR1, ZBED4, ZDHHC21, ZFAND1, ZFP64, ZFYVE26, ZNF239, ZNF281, ZNF565, ZNF780B, ZWINT

Column: NIHMS882515-supplement-Supp_Table_4.xlsx-GSEA_Genesets_Analyzed-TOMM40
Caption: to annotate differentially enriched biological pathways (Fig. 2b, c, Extended Data Fig. 4, and **Supplementary Table 4a–f**)
Genes (472): ABL1, ACADS, ACP1, ACP6, ACTL6A, ACTN1, ACY1, ADD3, ADM, AHNAK, AHR, AIMP1, AKAP12, AKT1S1, ALAS1, AMOTL2, ANKRD13A, ANP32A, AP1S2, AP3M1, APEX1, ARFGEF1, ARHGAP22, ARHGDIB, ARHGEF3, ARID5A, ASNS, ATF4, ATG4D, ATP6V0A4, ATP8B1, ATP9B, AUH, AURKB, AVEN, B3GALNT1, B4GALT6, BCL6, BCL7A, BET1L, BMAL2, BMPR1A, BRCA1, BRD2, BRSK1, BSG, BTBD3, BTG3, C1R, CA14, CA2, CARNMT1, CBFA2T2, CBL, CBR1, CCDC6, CCDC71, CCT6A, CD36, CDC20, CDC42EP5, CDC7, CDK2, CDK5, CDKN1A, CEBPD, CELSR3, CENPA, CEP55, CHD1, CHD1L, CKS1B, CKS2, CLIP1, COL2A1, COL6A1, COPE, CORO1C, COTL1, CPT1A, CSPG5, CTCF, CTNNA1, CTRL, CTSA, CTSB, CTSD, CWC22, CYP26B1, DDX18, DECR1, DIS3, DNAJB6, DNAJC2, DNTTIP2, DOCK10, DONSON, DPF1, DRC8, DSG2, DTNA, DUSP6, DUT, DYNLT3, E2F2, EAPP, EARS2, EGLN2, EI24, EIF3A, EIF3G, EIF4EBP1, EIF5, ELL2, ELOC, EPB41L5, EPHB4, ERBB2, ERCC4, ERO1A, ERRFI1, ETS1, ETV4, EXOSC8, EZH1, FAAH, FAM120A, FAM86B1, FAT1, FDX1, FEM1C, FGF7, FGFR3, FIS1, FKBP4, FKBP7, FNTA, FOXN3, FSTL3, GADD45B, GALNT11, GALNT4, GALNT7, GATAD2A, GGCT, GIPC1, GJB1, GKAP1, GNB1, GNB4, GPC6, GPD1L, GPR21, GRHL1, GRN, GRSF1, GSTA4, H2BC9, H3C10, H3C6, H4C13, HAS3, HAUS1, HDAC3, HDAC9, HIF1A, HIPK2, HMGA1, HMGB3, HMGCS1, HMOX1, HP1BP3, HPCAL1, HPRT1, HS3ST3B1, HS6ST1, HSBP1, HSF1, HSPA9, HSPE1, HUNK, ID3, IDS, IFI27L2, IFT52, IFT88, IL10RB, IL17RA, IL6R, ILF3, INPP4B, INPP5F, IPO5, IPPK, IREB2, IRF7, ITGA6, ITGBL1, IVNS1ABP, JADE1, JAK2, KARS1, KAT6B, KCNJ14, KDELR3, KIF2C, KLHL29, KLHL5, KPNA1, LAMA2, LAMB1, LDB1, LDHA, LIMK1, LMAN1, LRSAM1, LYAR, LYN, LZTS2, MAGEH1, MAGT1, MALT1, MAP2K6, MARCKS, MARCKSL1, MBTPS2, MCC, MCM4, MEF2D, MET, METTL9, MIA3, MIDN, MINPP1, MKRN1, MMP14, MMP2, MPP7, MRPL15, MRPL49, MRPS14, MRPS18B, MRPS35, MSH3, MTIF3, MTSS1, MYBL1, NAV3, NCOA6, NDFIP2, NDRG1, NDUFA6, NET1, NF2, NME1, NME7, NOL11, NOTCH1, NOVA1, NPM1, NPR2, NPTN, NR2C2, NR4A3, NRTN, NTPCR, OBSCN, ODF2, OGT, ORMDL2, OXCT1, P3H4, PAK2, PAM, PARD6B, PBX2, PCBD2, PCCA, PCDHAC2, PCLAF, PDGFC, PDK4, PDS5B, PERP, PHGDH, PHKA1, PIEZO1, PIGA, PIK3R1, PITPNM1, PKD2, PKIG, PLAUR, PLP1, PLP2, PLPP1, PNPLA2, POLQ, POSTN, PPARD, PPM1B, PPM1K, PPP1R14B, PPP2R1B, PPP2R2A, PRCC, PRDM4, PRKDC, PRMT2, PRNP, PRRX1, PSMB6, PSPC1, PTCH1, PTPN12, PTPN21, PTPRA, PTPRD, PUM3, QSOX1, RAB2A, RAC1, RAD51, RARRES1, RB1, RBM34, REPS2, RFFL, RFX2, RFXAP, RGS3, RHOB, RHOF, RHOT2, RINL, RNF34, RNF6, ROBO1, ROCK1, ROCK2, RPL39, RPL8, RPS15, RPS6KC1, RRAGD, RXRG, S100A10, S100B, SCG5, SDAD1, SEMA3D, SEMA6A, SEMA6D, SERINC1, SERPINH1, SHMT1, SHMT2, SIRT1, SLC16A4, SLC22A4, SLC25A30, SLC27A2, SLC30A5, SLC30A9, SLC35A4, SLC45A3, SLC7A11, SLC7A2, SLC7A6, SLC9A6, SMAD7, SMARCA2, SMARCB1, SMARCC2, SMC2, SMIM29, SMTNL2, SMURF2, SNCAIP, SNTB2, SOBP, SOD2, SOS2, SOX5, SPAG5, SPP1, SPRY2, SRSF5, SRSF9, SSR2, STARD13, STIL, STK38L, STXBP2, SUPT5H, SURF1, SYPL1, TAF5L, TAP2, TARBP1, TBK1, TERF1, TFDP1, TFG, TFRC, TGIF2, TGOLN2, THEMIS2, TIAM1, TIGD1, TIPARP, TJP2, TLN1, TM4SF1, TM9SF4, TMEM43, TMPO, TNFRSF21, TOB1, TOMM40, TOP2B, TOR1B, TP53INP1, TPP1, TRADD, TRAF5, TRAPPC9, TRIM47, TRMT61A, TRUB2, TSC2, TSC22D3, TSC22D4, TTLL1, TUBA4A, TUBB2B, TUBGCP4, TUSC3, TXNDC5, TXNRD1, UBE2D3, UBE2N, UBQLN1, UCKL1, UPP1, UQCRC2, USP34, USP8, VBP1, VHL, WARS1, WDR74, WEE1, WFS1, WRN, XPNPEP3, XRCC3, XYLT2, YAP1, YWHAG, ZC3H13, ZCCHC8, ZFAND5, ZFX, ZIC4, ZNF165, ZNF254, ZNF292, ZNF302, ZNF689, ZWILCH, ZYX

Column: NIHMS882515-supplement-Supp_Table_4.xlsx-GSEA_Genesets_Analyzed-MTHFD2
Caption: to annotate differentially enriched biological pathways (Fig. 2b, c, Extended Data Fig. 4, and **Supplementary Table 4a–f**)
Genes (465): AAMP, ABCB9, ABCC5, ABHD17C, ACADS, ACSL3, ACVR1, ACVR2A, ACYP1, ADAMTS1, ADAP1, ADD1, AGGF1, ALDH16A1, ALDH4A1, AOC2, AP1M1, AP2A2, APH1A, APLP2, APOBEC3G, APPBP2, ARF1, ARFGAP2, ARG2, ARIH1, ART3, ATF2, ATG4C, ATP10D, ATP5MK, ATP6V0B, ATXN3, B3GALNT1, B4GALT5, B4GALT7, BAX, BIRC3, BMAL2, BRCA1, BRI3, BST2, CA12, CAMK2D, CAPN15, CASP9, CBFB, CBX2, CCDC88A, CCDC88C, CCNB2, CCNE2, CD55, CD72, CDC20, CDC42, CDC42EP2, CDC45, CDH1, CDK14, CDK2, CDK5, CDKN1C, CDT1, CEBPB, CEBPG, CELF1, CENPM, CENPN, CEP68, CEP70, CFDP1, CHRNA10, CKB, CLINT1, COG1, COL18A1, COL27A1, COMMD4, CORO2A, COX17, COX5A, COX7B, COX8A, CPD, CRIP2, CRTC3, CRY2, CSGALNACT1, CTTN, CTU2, CXADR, CYB5R2, CYP1B1, DDX23, DEDD, DERL3, DHCR7, DHFR, DHODH, DIP2C, DMPK, DMXL1, DNAI4, DNASE1L1, DOCK4, DOK5, DUSP1, E2F1, EBNA1BP2, ECE2, ECHS1, EFNB2, EHD1, EID2, EIF3B, EIF3C, EIF3H, EIF3I, EIF3L, EIF4EBP1, EIF4EBP2, EIF4G3, ELK1, ELOC, ELOVL6, ELP3, ENO3, ENTR1, EPRS1, ERCC1, ERCC3, EXOSC2, EXOSC5, FANCA, FCGRT, FCHSD2, FGFBP3, FGL2, FKBP9, FLVCR2, FNDC3B, FNTB, FOXF1, FOXM1, FRMD4B, FUNDC2, GAA, GADD45A, GADD45B, GALNT12, GALNT6, GCHFR, GEMIN8, GLG1, GLRB, GLT8D1, GMNN, GPAM, GPD1L, GPX1, GRB10, GRPEL1, GSDMD, GSR, GTF2IRD1, GTF3C1, GTF3C6, H1-0, H2AX, H2BC15, HABP4, HAPLN1, HDAC2, HDAC6, HDAC8, HECTD3, HIPK2, HLA-DMB, HMGA1, HMGB1, HMGB3, HMGN2, HMMR, HNRNPAB, HOGA1, HOMER3, HOXD1, HPCAL1, HSPA1L, HSPA4L, HSPA6, HSPA8, HUS1, ICA1, IDE, IFIT2, IGF1R, IKBKB, INHA, INPP1, IQCB1, IQCE, ITGA2, ITGAE, ITGB8, JADE2, KCTD17, KCTD3, KDM5B, KGD4, KIF1B, KLF4, KLF9, KLHL2, KRT18, KYAT3, LDLRAD3, LEPROT, LGALS3, LRCH4, LRIG1, LTB4R, LYRM2, MAGEA1, MAGED2, MAML1, MANEA, MAP3K5, MAP4K1, MAPK1, METTL3, MID1IP1, MINDY2, MLLT11, MMUT, MOCS2, MPG, MRPL37, MRPS15, MSH2, MSH6, MXD1, MXD4, MYH10, N4BP2, NAMPT, NAPA, NCAM1, NCAPG, NCAPH2, NCOA5, NDUFB7, NDUFS3, NDUFV2, NECAB3, NETO2, NHP2, NOL4L, NR2F6, NR3C1, NRG2, NSG1, NSUN2, NTAQ1, NUCKS1, NUDT1, NUP153, OSMR, PAM, PANX2, PAPSS1, PARP1, PCCB, PCM1, PDE4DIP, PDF, PDGFRA, PDIK1L, PDXDC1, PFN2, PHLDA2, PI4KB, PIGC, PIGG, PIGZ, PKP4, PLAAT4, PLAC1, PLAGL2, PLAUR, PLCD3, PLEC, PLEKHG1, PLGRKT, PLK1, PLP1, PNO1, POLG, POLR1B, POLR2L, PPARD, PPIA, PPM1F, PPP1R12A, PPP2R2A, PPP3CA, PRDX1, PRIM1, PRKACA, PRKAR1A, PRKRA, PRNP, PRPS2, PSAP, PSIP1, PSMB7, PSMB8, PSMD10, PTGES3, PTK7, PTPA, PTRH2, PXMP4, QPRT, RAB22A, RAB31, RAB4A, RAB9A, RABAC1, RAD51, RALB, RASAL1, RCN1, RFC4, RHBDL3, RHOC, RHOU, RMND1, RNF115, RNF167, RNF7, RPA3, RPL3, RPL36A, RPL41, RPL6, RPS14, RPS15A, RPS16, RPS24, RSPH3, RUVBL1, S100A10, SCIN, SDC2, SEC23B, SELENOP, SEMA3E, SEMA5A, SENP6, SET, SFPQ, SH2B3, SHB, SHTN1, SIK1, SIRPA, SIRT2, SLC12A4, SLC25A28, SLC25A51, SLC29A1, SLC6A8, SLC6A9, SLC7A5, SLC8A3, SMC1A, SMC4, SMG6, SMG8, SMS, SMTN, SMUG1, SMURF2, SNX22, SOD1, SOS1, SOX1, SOX5, SPG7, SPRY2, SSRP1, STAM, STARD10, STK11, STK32B, STK4, STOM, SUMO1, SURF2, SYNCRIP, TAF1, TAF15, TAF9, TARBP2, TARDBP, TCIRG1, TEX261, TFDP2, TGIF1, THAP11, TLR2, TMEM176B, TMEM45A, TNFRSF12A, TP53, TRADD, TRAF3, TRAF3IP2, TRAF5, TRAF7, TRAM1, TRAM2, TRAT1, TRIO, TRIP13, TSHZ1, TSPO, TTF1, TTK, TUBA4A, TUBE1, TUBGCP3, TUSC3, TUT7, UBE2D2, UBE2E1, UBE2L6, UBXN2A, UCK1, UFL1, UNG, UPF3B, UQCRC1, UQCRFS1, URGCP, VDAC1, VEGFA, VLDLR, VWF, WBP4, WSCD1, XPO6, XRN2, YWHAG, YWHAH, ZFYVE27, ZNF140, ZNF148, ZNF232, ZNF263, ZNF618, ZNF623, ZSWIM6
